Paper: PMC9222105
Source: Rummagene, which extracts columns of genes from supplementary tables. Genes are given as human symbols even where the study used another organism, and not in the table's order.

Column: dentistry-10-00103.nxml--Periodontal_Inflammatory_Parameter
Caption: and radiographic, as well as inflammatory parameters, are synthesized in Table 3 and in **Table 4**  Reported results on crevicular inflammatory periodontal parametersIL-1bIL-6TNF-aCOTININEIL-8MMP-8IFN-yCPIIL-4IL-9IL-10IL-13COGSH-PX AND 8-OHdGRANKLOPG
Genes (10): AQP1, IL10, IL13, IL4, IL6, IL9, MMP8, TNF, TNFRSF11B, TNFSF11
